Source: Rummagene, which extracts columns of genes from supplementary tables. Genes are given as human symbols even where the study used another organism, and not in the table's order.

Genes (336): CACNA1H, IL9R, FAM193A, TTC6, TLN2, RNF6, GPR143, LTBP3, VSTM2B, FMN1, MAPK11, SP6, CNGA2, CFAP46, KLHL30, CHRNG, TDRD12, SCUBE1, ARHGAP36, MYO7B, UBE3C, EEFSEC, FBN1, USP20, MCUB, LANCL2, DSP, CRB1, PTPRN2, NR5A2, LAMA5, TSPAN9, IGHMBP2, NPC1L1, ULK2, SHANK2, RGS12, RASGEF1B, SARDH, ZC3H3, PLCL2, DRGX, ADORA2B, RPS29, CLCN7, PC, ZBTB16, TYRO3, NFATC1, SLC22A23, GRIK1, POLN, RSPH14, NUP210, ACOXL, CMIP, TINAG, GPR132, LRP4, NPDC1, BIN3, FARP2, DNAH12, COL14A1, TRMT44, TNN, ITPRID1, TMEM255B, ADGRF5, EGF, TMEM132D, SLC16A5, RNF20, MTERF3, WDR20, DPP7, LMF1, TFDP1, PTPN1, MMP7, TANC1, NRBP1, RAN, FARP1, PRRX2, SLCO3A1, HS3ST6, GABRR1, CHRND, FOXI3, CEP97, EXOC3L1, SEMA4B, STON2, SLC27A2, NOTUM, COLQ, MAN2A2, ADCK1, MEGF11, PRDM2, NRDE2, GCN1, ADAM11, CDC42BPB, CDC42EP5, FBXL8, TBC1D19, SLC12A7, S100A3, NPHP4, MIER2, PLCB4, EHMT1, NEU3, POLD1, IL32, KCNMB4, ZBTB48, HSPG2, CTDP1, CDK5RAP2, LRRC74A, ACMSD, CACNA1B, SPTLC3, RGS20, PLEKHH1, PRKCG, SLC35F4, COL26A1, TBX5, BCR, BRD1, ANKRD33B, NOP53, JAKMIP3, UFD1, TNFAIP2, PIWIL3, COL9A1, CEP135, STOM, DNAI2, COL5A1, AVL9, TTYH2, CNPY1, USP2, CAST, PPM1E, BICD1, ZNF827, PNPLA5, NNAT, D2HGDH, ABCC4, TRPM2, GLIPR2, RGS18, SNAPC5, SCLY, EIF3B, ETS2, NAXD, OLFM1, KLHL26, LPCAT1, SLC12A5, QSOX2, PLCD3, MED15, WDR5B, VWF, NAP1L4, MCM3, EMG1, REXO4, FAM20A, CARMIL1, IL17REL, LTO1, NHERF2, AKT2, DHRS7B, CCDC102B, MARVELD2, UBE2E1, GNPDA2, MRPL15, KLHL4, ACTN4, INPP5A, FGD6, TAGAP, IGFALS, IQCE, SIRAL2, STKLD1, BOP1, GAS6, ARSG, DENND1B, COA8, SAXO4, GNB1L, RASGRF1, PRKAR1B, UNC5B, CRABP1, HABP4, SCN11A, PTPRN, ADPRHL1, SLFNL1, FAF1, TNRC18, STAT5B, KNDC1, CUL2, ERCC6, TPH1, TCF15, RUBCNL, ONECUT2, PCOLCE, LATS2, SNW1, SLIT3, NDUFS6, CACNA2D2, DPF3, GFUS, MACROD1, LMTK1, PLB1, ZNF532, MED27, MAPT, TNNI3, TNNT1, AGRN, LNPEP, PSD3, RAB43, SCARF1, CRTC1, WWC2, SIL1, GPR31, MESP2, STK31, PHF19, DUOX1, MCF2L, DYSF, DMPK, DERL1, SLC44A3, ECH1, AUTS2, ELOC, DUSP6, ALOX12, TTC12, TTC7B, MSRA, TTYH3, EIF4A2, PADI6, OXTR, TTLL2, SYNGAP1, RGS7, EPHB2, OGFOD1, ZMIZ1, MARK4, EPS8L2, SNTA1, SH2B2, RASGEF1A, GALNTL6, MLLT6, DDX11, CFAP221, TSPAN11, AGXT, PAX3, IFT81, CELSR1, RPF2, TOP3B, TLX1, DUSP8, VPS9D1, ILDR1, DPY19L1, DLG5, FAM50A, OBSCN, PRP4K, PRR5, PTPRE, ITPR1, DUSP9, RTN4R, RAB11FIP3, MEGF6, BTBD9, PHB2, KY, GBA1, TAP2, CDHR1, MTSS2, DLX6, RECQL5, PADI2, LRRFIP1, NID1, FAM32A, OSBPL5, HLF, ZNF536, PER2, THOC5, RHPN2, DACT1, PIWIL4, E2F4, IGSF9B, COL21A1, KCNC1, ZMAT5, BRSK1
Column: 12864_2018_5002_MOESM2_ESM.xls-Table_S3-Unnamed_7
Caption: > 0.77 in the anagen samples and > 0.84 in the telogen samples (Fig. **2**)  Table S1. Methylated cytosines in the skins at anagen and telogen stages. Table S2. The proportion of methylated cytosines in goat skins at anagen and telogen stages. Table S3. The identified DMRs through WGBS and the annotated genes. Table S4. GO biological process terms enriched for annotated DMGs. Table S5. DEGs identified in the cashmere goat skins at anagen and telogen stages. Table S6. GO biological process terms enriched for DEGs revealled in goat skins. (XLS 256 kb)

Genes (195): TRPV3, MMP2, SEMA3B, TTN, SLCO5A1, HSPB6, FAT1, ADAMTS2, ACTN2, ZFP36, CAVIN3, FKBP10, HIPK3, RCN1, LDB3, SPTLC3, CLEC3B, CRIP1, MYBPC1, FMN1, TNNI2, CH25H, RCN3, TNC, FGL2, CD74, PLEKHA1, CPEB4, DSC1, SOCS3, HSBP1L1, KRT2, MREG, PLOD1, GSR, USP38, ATF3, RALGAPB, SFT2D2, RGS1, CSRNP1, MMP9, TGFBI, SERPINE1, LCP1, PLCXD2, MFAP5, TNFRSF18, DSG1, RPS6KA3, CCL26, BTAF1, UCHL3, NFE2L3, COL6A1, COL3A1, RARRES2, ATP2A1, LY6D, FOSB, MED13, OGN, TGM6, FA2H, FCGBP, PDE8B, DSG4, ABCA12, SLC15A1, CKM, SLC28A3, COL1A1, ME1, STAR, FKBP5, CPT1A, ABCA1, SIK1, TAB3, FCER2, HTRA3, RAPGEF4, MYADM, PPP1R2, COL5A1, JUNB, CPXM1, EGFL7, EGR1, RIOK3, IFI6, TCHH, ATP7A, ELOVL5, SERHL2, CSF2RB, COL1A2, FASN, USP9X, MXD1, NEBL, FOS, TGFA, SUCO, AWAT2, IDE, CRYBG3, ELOVL7, THBS4, MYL11, KLF3, FAM107B, COL6A5, CCN2, PDZD8, JUND, COL6A2, KIF1B, MYL1, UBR3, MFAP2, ADIPOQ, BMP2K, TPM2, ELN, CCDC80, MIF, CPZ, NR4A1, ACACB, IGFBP6, MATN4, SCD, SERPINB12, CSRP3, PCOLCE, PSME4, CASQ1, SPARC, NFKBIZ, CSF1R, MAN2A1, TNNC2, PRDM1, ATOSA, TWIST1, RAB27B, EFCAB14, LRRC15, FMO2, CCN1, FNIP2, C3, ZDHHC20, PLA2R1, TNNT3, SPAG9, APOE, LGALS7, IGF2, POSTN, ACADL, SERPINH1, WDR26, KRT26, ACSBG1, GNG4, PON3, PDK4, USP32, YOD1, C1R, LAPTM5, C1QTNF6, SECISBP2L, JMY, NR4A2, KRT38, COTL1, TCHHL1, DUSP1, ID3, ACTA1, MYZAP, TIMP1, EXPH5, JUN, SLC30A1, SRGN, SERPINF1, GRAMD2B, SERPING1, PDGFRL, KLF2, ARHGAP12
Column: 12864_2018_5002_MOESM2_ESM.xls-Table_S5-Table_S5_DEGs_identified_in_the_cashmere_goat_skins_at_anagen_and_telogen_stages

Paper: PMC6114738
